Paper: PMC13634973
Source: Rummagene, which extracts columns of genes from supplementary tables. Genes are given as human symbols even where the study used another organism, and not in the table's order.

Column: Table1.docx-0-ABL1
Genes (30): ARID1B, AXL, BRCA1, CCND2, CDKN1A, CRKL, DICER1, EPHA3, ERCC5, FANCC, FBXW7, FLT1, GNAQ, IDH2, JAK1, KRAS, MDM2, MUTYH, NFKBIA, NTRK2, PDGFRA, POLD1, PTPRD, RARA, ROS1, SETD2, SOX2, TCF7L2, TP53, XRCC2

Column: Table1.docx-0-ACVR1B
Genes (30): ARID2, B2M, BRCA2, CCND3, CDKN1B, CSF1R, DNMT3A, EPHA5, ERG, FANCD2, FGF19, FLT3, GNAS, IFNG, JAK2, KMT2C, LRP1B, MDM4, MYC, NKX2-1, NTRK3, PDGFRB, POLE, RAC1, RB1, RPTOR, SF3B1, SOX9, TSC1, ZMAT3

Column: Table1.docx-0-AKT1
Genes (30): ASXL1, BAP1, BRD4, CCNE1, CDKN2A, CTCF, DOT1L, EPHB1, ERRFI1, FANCE, FGF3, FLT4, GRIN2A, IFNGR1, JAK3, MAF, MED12, MPL, MYCL, NOTCH1, PALB2, PDK1, POT1, RAD50, RBM10, RUNX1, SLX4, SPOP, TET2, TSC2

Column: Table1.docx-0-AKT2
Genes (30): ATM, BARD1, BRIP1, CD274, CDKN2B, CTNNA1, EGFR, EPHB6, ESR1, FANCF, FGF4, FOXA1, GRM3, IGF1R, JUN, MAP2K1, MEF2B, MRE11, MYCN, NOTCH2, PIK3CA, PPP2R1A, PRKN, RAD51, RECQL, SDHA, SMAD2, SRC, TGFBR2, TSHR

Column: Table1.docx-0-AKT3
Genes (30): ATR, BCL2, BTK, CDC73, CDKN2C, CTNNB1, EIF1AX, ERBB2, EXT1, FANCG, FGFR1, FOXL2, HDAC1, IKBKE, KDM5A, MAP2K2, MEN1, MS4A1, MYD88, NOTCH3, PARP1, PIK3CB, PRDM1, RAD51B, RECQL4, SDHAF2, SMAD3, STAG2, TMEM127, U2AF1

Column: Table1.docx-0-ALK
Genes (30): ATRX, BCL2L1, CARD11, CDH1, CEBPA, CUL3, EMSY, ERBB3, EXT2, FANCL, FGFR2, FOXP1, HGF, IKZF1, KDM5C, MAP2K4, MET, MSH2, NBN, NPM1, PAX5, PIK3CG, PRKAR1A, RAD51C, RET, SDHB, SMAD4, STAT3, TMPRSS2, VEGFA

Column: Table1.docx-0-APC
Genes (30): AURKA, BCOR, CASP8, CDK12, CHEK1, CYLD, EP300, ERBB4, EZH2, FANCM, FGFR3, FUBP1, HNF1A, IL7R, KDM6A, MAP3K1, MITF, MSH3, NCOR1, NRAS, PBRM1, PIK3R1, PTCH1, RAD51D, RHOA, SDHC, SMARCA4, STK11, TNFAIP3, VHL

Column: Table1.docx-0-AR
Genes (30): AMER1, AURKB, BLM, CBFB, CDK4, CHEK2, DAXX, EPAS1, ERCC1, FAS, FGFR4, GALNT12, HOXB13, INPP4B, KDR, MAPK1, MLH1, MSH6, NF1, NSD1, PCK1, PIK3R2, PTCH2, RAD52, RICTOR, SDHD, SMARCB1, SUFU, TNFRSF14, WRN

Column: Table1.docx-0-ARAF
Genes (30): ABRAXAS1, AXIN1, BMPR1A, CBL, CDK6, CIC, DDR1, EPCAM, ERCC3, FAT1, FH, GATA3, HRAS, IRF2, KEAP1, MAX, MLH3, MST1R, NF2, NTHL1, PDCD1, PMS1, PTEN, RAD54L, RINT1, SERPINB3, SMO, SYK, TOP1, WT1

Column: Table1.docx-0-ARID1A
Genes (30): AXIN2, BRAF, CCND1, CDK8, CREBBP, DDR2, EPHA2, ERCC4, FANCA, FAT2, FLCN, GNA11, IDH1, IRS2, KIT, KMT2A, MCL1, MTOR, NFE2L2, NTRK1, PDCD1LG2, PMS2, PTPN11, RAF1, RNF43, SERPINB4, SOCS1, TBX3, TOP2A, XPO1

Column: Table1.docx-2-ABCA13
Genes (69): ACTG1, AHNAK, APOBEC3B, ASH1L, BAZ2B, BCL6, BRSK1, C8orf34, CDA, CHD9, CNOT4, COPS2, CSNK1A1, CYP1B1, DHX35, DNMT3B, ECT2L, ELAC2, EPHA4, ETS1, FCRL4, FN1, FZD1, GLB1L3, GPX1, H2AC16, H3C7, HCN1, HMCN1, HSD3B1, IGF1, IL6ST, ITGB3, KEL, LCP1, LRRC7, LRTM3, MAPK3, MTHFR, NCAM2, NFE2L3, NRG1, OGDH, P4HB, PCDH18, PHF6, PLCG1, PPM1D, PRRX1, PTPRB, RANBP2, RHOT1, RSPO2, SEC31A, SGCZ, SLC22A16, SMC1A, SPRR3, SUCLG1, TAL1, TENM3, TENT5C, TLL2, TPR, TTF1, UMPS, WDTC1, XIAP, ZFP36L2

Column: Table1.docx-2-ABCB1
Genes (70): ACTG2, AKAP9, ARAP3, ASMTL, BBC3, BCL9, BRINP3, BRWD1, CACNA1E, CCNA1, CDH11, CHFR, CNTN1, CPS1, CSNK1G3, CYP2A13, DHX9, DOCK2, EED, ELF1, EPHA7, ETV1, FGF10, FNDC4, G3BP1, GLI1, GRB7, H2AC17, H3C8, HDAC4, HNF1B, HSP90AA1, IGF2, IMPG1, ITK, KIF5B, LEF1, LRRK2, MCC, MLLT3, MTRR, NCF2, NKX3-1, NRP2, NSD2, OMD, PABPC1, PCSK6, PIK3C2A, PLCG2, PPP1R17, PRX, PTPRK, RASA1, RIT1, RSPO3, SEMA3A, SGK1, SLC67A1, SMC1B, SPSB4, SUCLG2, TBL1XR1, TERT, TLR4, TRAF2, TUBA3C, UPF3B, XPC, ZFPM2

Column: Table1.docx-2-ABCC1
Genes (68): ACVR2A, ALB, ARFGEF1, ASPM, BBS9, BCORL1, BTLA, CADM2, CCNB3, CDH18, CHI3L1, CNTN5, CTLA4, CYP2C8, DIAPH1, DOCK7, EEF1A1, ELF3, EPHB2, ETV5, FAP, FGF12, FOXA2, G3BP2, GLI2, GSK3B, H3C10, HDAC9, HNRNPDL, HSP90AB1, IGF2R, ING1, ITSN1, KLF4, LGALS8, LYN, MCM3, MMP11, MUC5B, NCF4, NLRC3, NRXN1, NSD3, OPCML, PABPC3, PCSK7, PIK3C2B, PLK1, PPP6C, PSG2, PTPRO, RASGRP1, RNASEL, RUNX1T1, SEMA3E, SH2B3, SLC22A2, SNCAIP, SPTA1, SULT1A1, TBX15, TET1, TLX3, TRAF7, TUBB3, USH2A, XRCC1, ZIC3

Column: Table1.docx-2-ABCC11
Genes (70): ACVRL1, AMOT, ARFGEF2, ASTN1, BCAS1, BCR, BUB1, CALR, CCT3, CDH23, CHN1, CNTNAP1, CRLF2, CTNNA2, CYP2D6, DIS3L2, DPYD, EGFL7, ELMO1, EPHB4, ETV6, FASLG, FGF14, FOXO1, GAB2, GLI3, GSTM5, H2BC5, H3C11, HECW1, HOXA11, HSPA8, IGLL5, INHBA, JARID2, KLHL6, LIFR, LZTS1, MDC1, MMP2, MYH11, NCK1, NOD1, NTM, OR11G2, PAG1, PDCD11, PIK3C2G, PLXNA1, PRDM16, PSIP1, PTPRS, RBL1, ROBO1, RUNX2, SEMA6A, SH2D1A, SLC22A3, SNTG1, SRD5A2, SUZ12, TBX22, TFDP1, TMEM132D, TRIM24, TUSC3, USP6, WIPF1, XRCC3, ZNF217

Column: Table1.docx-2-ABCC2
Genes (70): ADAM29, ADGRL2, ANGPT1, ARHGAP29, ASXL2, BCL10, BIRC3, CAMTA1, CCT5, CDK13, CIITA, CNTNAP5, CRNKL1, CTNND1, CYP3A4, DLC1, DRGX, EGR3, ELN, ELOC, EPOR, EWSR1, FAT3, FGF23, FOXO3, GABRA6, GMPS, GSTP1, H2BC11, H4C9, HEY1, HOXA13, HSPD1, IKZF2, INPP4A, KALRN, KLK1, KNSTRN, MACF1, MECOM, MN1, MYH14, NCOA3, NOS3, NUMA1, OR2T4, PAK1, PDE4DIP, PIK3C3, PLXNB2, PREX2, PSMB1, PTPRT, REL, ROBO2, RXRA, SERPINA7, SH3PXD2A, SLC34A2, SNX29, SRGAP1, SVEP1, TFDP2, TNFSF11, TRIM58, TXNIP, USP8, WNK1, YAP1, ZNF384

Column: Table1.docx-2-ABCG2
Genes (70): ADAMTS5, ANK3, ARHGAP35, ATIC, BCL11A, BMPR2, CASP1, CCT6B, CHD1, CLDN18, COL1A1, CRTC1, CUX1, CYP3A5, DMD, DTX1, EIF2AK3, EME2, EPPK1, EZR, FAT4, FGF6, FOXQ1, GATA1, GNA13, GUSB, H1-2, H2BC12, H3-4, HOXA3, HSPH1, IKZF3, INPPL1, KAT6A, KRTAP5-5, LPP, MAD1L1, MEF2C, MNDA, MYH9, NCOA4, NOTCH4, NUP107, NUTM1, OR4A15, PAK3, PDGFB, PIM1, PNRC1, PRF1, PSMB5, PTPRU, RELN, ROBO3, RYR1, SETBP1, SHH, SLCO1B3, SOD2, SRGAP3, SYNCRIP, TCF12, TFE3, TNN, TRIO, TYMS, VEZF1, WNT5A, YY1AP1, ZNF521

Column: Table1.docx-2-ABL2
Genes (70): ADCY1, AGO3, ANKRD11, ARID4B, ATP11B, BCL11B, BNC2, C1QA, CASQ2, CD22, CHD1L, CILK1, CLP1, COL26A1, COL2A1, CSF1, CXCR4, DCC, DNAH6, DUSP22, EPS15, F8, FCGR1A, FLG, FRMPD4, GATA2, GNG2, H1-3, H2BC17, H3-3A, HLA-A, HOXA9, IL10, INSR, KAT6B, L3MBTL1, LRP2, MAGI2, MGA, MNX1, MYO3A, NCOR2, NQO1, NUP210, OR4C6, PASK, PDILT, PKD1L2, POLQ, PRKAA1, PTGS1, RAB35, RFC1, ROCK1, RYR2, SETDB1, SI, SLIT1, SOS1, SRSF2, SYNE1, TCF3, TGFBR1, TP53BP1, TRPC5, TYR, VIM, WSCD2, ZBTB16, ZNF638

Column: Table1.docx-2-ACACA
Genes (70): AFF1, ANKRD30A, ARID5B, ATP12A, BCL2A1, BPTF, C1S, CBLB, CD33, CHD4, CLSPN, COL5A1, CSF3R, CYBA, DDX3X, DNAJB1, DYSF, EIF3A, EML4, ERBIN, FAM131B, FCGR2A, FLI1, FUS, GFRAL, GPC3, H1-4, H3-3B, H3C2, HLA-B, HOXC13, ICOSLG, IL1RAPL1, IRF4, KCNJ5, LAMA2, LRP4, MAML2, MIB1, MSH4, MYOD1, NCSTN, NR1I2, NUP93, OR5L2, PAX3, PER1, PKHD1, POM121, PRKCB, PTGS2, RAC2, RGS3, RPGR, SBDS, SF1, SIN3A, SLIT2, SOX10, SRSF7, TAF1, TCF4, THBS2, TP63, TRRAP, UBE2D2, VTCN1, WWOX, ZC3H11A, ZNF750

Column: Table1.docx-2-ACIN1
Genes (70): ADGRA2, AFF2, ANKRD30B, ARNT, ATP1A1, BCL2L11, BRD2, C3orf70, CBR1, CD5L, CHD6, CLTC, COL5A2, CSMD1, CYP19A1, DDX5, DNM2, E2F3, EIF4A2, EPC1, ERCC2, FAM135B, FCGR2B, FLNC, FXR1, GIGYF1, H2AC6, H3-5, H3C3, HLA-C, HOXD11, ID3, IL21R, IRF6, KCNQ2, LATS1, LRP5, MAML3, MIOS, MSN, NAP1L1, NDUFA13, NR2F2, NUP98, OR6F1, PAX7, PGR, PLAG1, POM121L12, PRKCI, PTPN13, RAD21, RHEB, RPS6KB1, SCUBE2, SF3A1, SLC16A1, SMARCD1, SOX17, STAG1, TAF15, TCL1A, TJP1, TP73, TSHZ2, UBR5, WASF3, WWP1, ZFHX3, ZNF804B

Column: Table1.docx-2-ACTB
Genes (68): AFF3, APEX1, ASCL4, ATP2B3, BCL3, BRD3, CBR3, CD74, CHD8, CNOT3, COL5A3, CSMD3, CYP1A1, DEK, DNMT1, EBF1, EIF4G3, EPHA1, ESR2, FCGR3A, FMN2, FYN, GKN2, GPS2, H2AC11, H3C4, HCLS1, HLF, HOXD13, IFITM3, IL6, IRS1, KDM2B, LATS2, LRP6, LSMEM1, MAP3K13, MRTFA, MSR1, NAV3, NFATC4, NR4A2, OBSCN, P2RY8, PC, PHF1, PLCB1, POU2AF1, PRKDC, PTPN2, RAD54B, RHOH, RPS6KB2, SDC4, SFPQ, SLC1A2, SMARCE1, SPEN, STAT1, TAF1L, TEC, TLE1, TPM3, TSHZ3, UGT1A1, WDR90, WWP2, ZFP36L1

Column: Table1.docx-4-Gene
Genes (66): ABL1, ARID1A, ARID2, ASXL1, ATRX, BAP1, BCL2, BCL3, BCORL1, BRCA2, CDC73, CHEK2, CNTN1, CTCF, CTNNB1, CYLD, DICER1, DIS3L2, DOT1L, EGFR, EPHA2, EPHA3, ERCC5, ESR1, FAT1, FBXW7, FGFR3, FGFR4, FLT4, FOXP1, GNAS, GSK3B, HDAC4, HNF1A, IL6ST, JAK3, KDM5A, KMT2C, LRP1B, MAP2K4, MAP3K1, MYCL, NDUFA13, NOTCH1, NTRK2, PBRM1, PIK3CA, POM121, PPP2R1A, PRF1, PTCH2, PTEN, RAD54L, RBM10, RECQL4, RET, RPTOR, SMAD4, SMARCA4, SPOP, TOP2A, TRAF2, TRRAP, TSC1, ZFHX3, ZNF217
